Paper: PMC2547860
Gene lists read by software from the paper's tables and supplementary files (Rummagene). Names were converted to human gene symbols, whatever the organism studied; row order is not kept.

Column: 1471-2164-9-366.nxml--FA_import_into_cells
Caption: (TAG) synthesis, lipid globule membrane formation, as well as novel "lipogenic" genes (see Table **1**)  Gene symbol, description, and overall % mRNA abundance among genes investigatedGPAMAGPAT6DGAT1Diacylglycerol acyltransferase 2LPIN1Regulation of transcriptionInsulin induced gene 1INSIG2SCAPSREBF1SREBF2THRSPPeroxisome proliferator-activated receptor gammaPPARGC1APPARGC1BSphingolipid synthesisSPTLC1SPTLC2LAG1 homolog, ceramide synthase 2SPHK2ASAHLSGPL1UGCGOxysterol-binding protein 1OSBPL2OSBPL10
Genes (20): ABCA1, ABCG2, ACACA, ACSL1, ACSS1, ACSS2, BDH1, BTN1A1, CD36, FABP3, FADS1, FADS2, FASN, LPL, OXCT1, PLIN1, PLIN2, SCD, VLDLR, XDH

Column: 1471-2164-9-366.nxml--RNA
Genes (19): DGAT1, GPAM, GPAT4, INSIG2, LPIN1, NAAA, OSBPL10, OSBPL2, PPARGC1A, PPARGC1B, SCAP, SGPL1, SPHK2, SPTLC1, SPTLC2, SREBF1, SREBF2, THRSP, UGCG

Column: 1471-2164-9-366-S2.xls-4_Time_Points-Unnamed_0
Caption: is under control of ACACA, considered the rate-limiting step in de novo FA synthesis [**2**]  Additional file 2Excel file with correlation. The file contains Pearson correlations among all measurements (genes and FA yield – mole/day). Correlations were analyzed using PROC CORR of SAS (SAS Inst. Inc. Cary, NC, release 8.0). The file contains 3 sheets with correlations and a legend  Click here for file
Genes (8): BDH1, DGAT2, OSBP, OSBPL2, SPHK2, SPTLC1, UGCG, VLDLR
